Paper: PMC8710082 (part 1 of 5)
Source: Rummagene, which extracts columns of genes from supplementary tables. Genes are given as human symbols even where the study used another organism, and not in the table's order.

Column: NIHMS1753345-supplement-MMC5.xlsx-Table_S21-Unnamed_7
Caption: multiple DMRs for PM2.5 mass and its PEs across 28 days of exposure (see **Table S17**)
Genes (2081): CHEK1, PXDN, TMEM215, TTYH1, HNF4A, KSR1, FCER2, WNT5A, TFAP2A, EIF4A3, EDAR, KIAA1549, ZNF564, HOXA1, ELF3, PLXNB2, APOA4, KRT85, FASN, HTR1A, KRT38, SCN9A, GNAO1, RAB13, ARHGAP33, INS-IGF2, TSPAN31, GJA8, NACC2, LRRC47, PEDS1, ARAP1, MITF, KLK9, DUSP1, C6orf136, COPS9, HK3, MYOG, PABPN1L, C1orf115, HES7, N4BP2, SLC40A1, MYO1C, TASOR2, INSYN2A, FBXL18, NPTX2, REC8, ALX1, PRKCE, SKIDA1, ZSWIM2, ZNF133, SCRT1, TMT1B, C1QTNF1, NPAS2, PHF21B, RBM38, SUN3, PROCR, MAMSTR, NPR1, PSMA8, NICOL1, NDUFV3, WBP1L, SAV1, SLC44A2, CPLX1, HMCN1, SLC16A5, HYAL1, NGB, RHO, MYOM3, TYSND1, SREBF1, KRT7, SPACA1, SLC17A9, SACK1H, RASA3, RASGRF1, MIA2, OR2H1, DST, PDLIM5, FAM171A2, RAB43, ATP8B2, PLA2R1, OR51A7, BCL9, PTTG1IP, NLRP10, AOPEP, GRB2, SYNM, ASCL4, FRAT1, CEACAM19, SMIM7, DNAH17, MFAP4, CA6, MORN1, KCNS3, CIT, ARMC2, PSCA, DUOX2, IGFBP5, ORAI1, RAB33B, SPATA21, MCC, MTHFD2L, TRIM26, BSND, SRP72, JPH2, ANKRD1, STAT3, CPLX3, TSPAN4, CHRM4, ITGAX, SCD, ZFAT, POLDIP3, RTP3, MRAP2, SPRY1, PACC1, TRPV4, PIK3R6, EARS2, PRKCZ, E2F6, NPAP1, ZCCHC14, VPS39, TNNI2, FOXB1, KCNH2, ZNF135, NEURL4, CCDC126, CANT1, TP73, IL24, P2RY6, GOLGA3, HS3ST3B1, DYSF, KCNK16, ALDOC, TTC27, GTF2H4, CACNG7, LMX1B, CD5, FCRL3, ADARB2, C10orf90, LAMC3, SELENOO, FGFR4, STAB1, AARS1, PRRC2A, NME5, CALHM1, SYBU, BCAR1, UBE2C, ASB10, CABP1, TREML2, MYL7, GPR39, LZTS1, TBX21, TTC12, SEMA4G, LAMB4, EP400, PALLD, ZNF205, CHFR, JAKMIP3, HCRTR1, TBX2, ABHD16A, TLR9, SNX33, CEP112, CUTA, PNLIPRP3, WNK4, VMO1, RASAL2, KCNQ2, PLPP4, ADSL, MYADML2, THOP1, BRSK1, ACOXL, GJB5, PLA2G3, CFAP45, CABP2, UVSSA, MELTF, CD1D, BCAT2, OR1A1, CACNA1C, NFKB2, SPSB3, ROBO3, IL32, PSMB8, PKP1, IGSF8, KIF25, GPR160, LIMCH1, GJB3, MAST1, PRKAR1B, HOXA9, ADAM15, SLC51A, FAM50B, CLNK, GTF3C6, ADD3, AQP6, STRA8, PTK2B, NLGN2, TRAPPC12, GARIN5B, CACNA2D2, CERK, CFAP74, BBX, TRIP10, GAS7, ARHGEF10, PRMT9, CTSC, ADCY3, KCTD5, LOC728743, SIGLEC14, MUC6, RPS12, AFF3, FAM13A, SYT13, ISLR2, TLE2, CLXN, CPLANE1, TRARG1, AIRIM, PRDM16, CS, ACADS, STK38, DMRTA2, DRC1, CD40, CDH12, KIAA0040, COL19A1, PREX1, SUSD5, HSPG2, STARD7, RBM24, TSN, EIF4EBP3, TFDP1, PRF1, MYH7, FAXDC2, COQ10B, COL6A2, EDIL3, HSD17B8, IRGC, KRT79, FOXQ1, GDI2, EVA1A, CD248, SCUBE2, TCF23, TMEM52, EIF3B, TRAPPC9, CHL1, FAM170B, NR4A2, TTLL10, SYN3, RGS12, FOXH1, SORT1, CD247, CHRNB2, CAP1, KRTAP1-5, FOXF1, ELFN1, TMED7-TICAM2, IFT140, LDB3, CRISP2, GPHN, PCDHB7, MAP1A, XAF1, KRTCAP3, PLPPR5, RGS20, AXIN1, IQSEC1, BRIX1, SOCS7, ZNF487, PIGB, CDC42EP2, TFF1, BEND5, ZBTB45, ANPEP, ZFP82, RALB, DUOX1, ZC3H4, MED23, MTHFS, NHSL3, C4orf33, TCF7L2, HOXC8, AGAP3, FASTK, TRIOBP, NELFE, BDKRB2, HSPA12A, NEMP1, SBF1, PLA2G12A, ZFPM1, DPP6, MSRA, CLPTM1L, GTF3C1, PSORS1C1, PAX8, REC114, LRRC14B, SLC34A3, CFL2, TSPAN18, IL17RE, PLCH2, CHD5, CMYA5, TRIM54, MAG, PRDM15, TERB1, BTG1, IL21R, FARSA, TSPO, ASPDH, SCARA5, DSE, GPR20, ATG4D, WNT10B, SCRN1, TNS1, VIPR2, CSF3R, ITGA9, SHISAL1, ATP1A2, CLYBL, DNAH3, PDIA5, BACC1, VGLL4, PRDM6, PPM1F, EXOC3L2, PTPN12, CARD14, HRH2, TM6SF2, RNF144B, EPHX1, DYNC2I1, BTF3, FGF11, NAA11, TRIM10, FAM163A, RPS25, ACP5, GABRP, CUX1, RXFP3, TCIRG1, GSE1, ELOF1, DHX58, SLC1A1, CA7, LRRC4C, PCDHGA4, TMEM132B, CMSS1, CHRNA3, OR10P1, TMSB10, ASPSCR1, ATAD5, UBAC2, ARHGEF28, BEST4, OBSCN, FKBP4, DNAAF5, ACACA, UGT8, RGL2, SPAST, TNNT1, PLPPR2, THBS4, CREB5, EPHA5, SOX5, ANKRD23, MCF2L, CSNK1G3, STEAP3, SRSF5, PFN4, SYCN, PTCHD4, CORIN, TNRC6C, LYNX1, XBP1, KLK10, TRIM29, AGTR1, TRIM15, JDP2, E4F1, TEKT5, CD226, CYP2E1, LDLRAD4, TRIO, PTDSS2, FEZ1, TM9SF2, PPP1R13L, ZFAND2A, CDK5R1, SYT8, GUCY2D, TBX3, CYP2S1, LOXL2, SPINK5, SGPP2, PRKAG3, TRAPPC8, RAB11FIP3, PARVG, FAAP20, EFHD2, TRMU, P2RX1, NXT1, FBL, ARHGAP17, HYI, AIFM3, SLC22A11, PCGF3, NYAP2, KCNJ14, SLC35H1, SNAPC5, PAX5, KALRN, FUOM, ARHGAP22, LHX4, PIGQ, APBA1, SPOP, FRMD4A, SLC25A21, SLC5A3, ARB2A, KCNJ5, TRIT1, USP29, EVI5L, ABCC8, ATP1B1, KCNK18, APBB2, SRGAP3, CYFIP1, TBCD, PUS7L, CYB5R4, BORCS8-MEF2B, RRM1, SDC2, EPPK1, TMEM132E, ARHGEF16, TBX5, WDR36, LBP, ELF5, HGFAC, NKX6-1, LHX8, GDPD3, BDNF, PDCD1, H3-4, RNF112, VARS2, HNF1B, PRRT1, HHIPL1, IRF5, GALNT9, CD300C, SCAND3, ANP32B, ALDH16A1, SULF1, SLC51B, SACK1C, SGK1, H1-1, TNNI1, GAS2L1, NDUFS6, MOGS, ZNF629, GNB3, VWA1, DTNB, SUMO1, RPH3A, IRAG1, TSPAN10, PRDM9, SETD6, SPON1, CYP2A13, DNAJB6, PADI1, NOTCH4, EBF3, LRRC20, MAS1, S1PR3, CAMTA1, DNMT3L, ENO1, SYNDIG1, NR2E3, CGN, H1-7, PLXDC2, TUBB, EXOC3, MYDGF, HEXD, ALK, MLXIPL, RPL18, GRK1, GDPD1, HOXD8, LTBP1, BBIP1, ADGRB1, XKR5, ADAMTS10, SCGB2A2, NPAS4, FOXA1, PPFIA4, SGCA, CDK2AP1, FMOD, TSTD2, HEY2, SOX9, DGKG, SH3BP4, DYNC1H1, NISCH, PPP1R16A, OSMR, SERPINB9, MYH6, COL11A2, IL36A, FOXG1, MYCBP2, PAK1, DOK3, TAOK2, RHPN1, GABBR1, AZGP1, LYPD6B, IKZF4, LRRC8E, SSTR1, LRRK1, PDE6B, SLC25A41, LDLRAP1, OR8B12, GAL3ST3, ENO3, SIT1, SLC7A14, ULK1, PRR23C, AVPR1A, FHL2, SLC12A5, RNF220, XPR1, CLDN14, KRT81, GPD2, OPRM1, KLF5, DLG4, CFAP299, TLN2, TTC33, MTA1, GPX1, LMTK1, CPA4, LTB, NRG2, CAPN13, CFAP251, PSMB11, APLP1, ANKRD26, CPT1A, PDPK1, PLBD1, ICA1L, EEF1AKMT2, GLI2, RUNDC3A, ITGA2B, IGSF10, PEX2, MSX1, GRTP1, B3GALT4, TMEM270, CDSN, NEIL1, DIP2C, GARIN6, CYB5R2, COL18A1, ENTPD7, EGR3, UGT1A10, CEACAM16, GNAS, CCL2, LRRN2, HERPUD2, TRIM47, SH3TC1, EVPL, GPR142, ONECUT3, ARFGEF3, ACP4, GPHA2, RAB34, PGC, SLC49A3, SH3PXD2B, CLINT1, ANKRD35, ADORA3, REEP6, SIK2, FADS6, AGAP1, LOXL4, MYCN, CBX5, EPRS1, ADAD1, VIL1, NXPE3, ZNF704, TM4SF4, SPECC1, ICMT, CAPRIN1, VSTM5, FERMT2, NPY5R, PNPLA5, BCL11A, BSN, DENND3, UACA, C3, PCDHB6, SEC11A, RAP2A, GP1BA, SLC38A10, CLCN6, IFNAR2, CKAP4, ABCB11, BICDL1, FAU, CCR6, SERPINB6, SLC12A9, MMP15, SLX9, SLC2A1, RBP4, ENTREP2, TSC2, RAD23A, CHGB, CDH5, SEMA6A, PPIE, HK1, D2HGDH, FSHR, CDK3, PCDH17, MXRA8, CLDN16, TSPAN9, PDE1C, AOC2, OXTR, MAN1C1, VENTX, SYNGR1, MYBPC3, HDAC4, PPP5C, MAPK15, DIXDC1, PRKAG2, PRELP, ILDR2, GALR3, PLOD1, ZC3H13, LBR, SLC26A8, ADGRA2, SNX32, CDC42BPG, HM13, SKIC2, ADCYAP1, ATP10A, CCNJL, TMEM184C, MINDY1, NCLN, HSPA12B, HMGB4, AQP9, ZSCAN26, SOX21, PGM2, TSHZ2, TLL2, GCFC2, UGP2, SPG7, PTPRN2, TIFAB, WDFY4, ARG2, IL9, PLEKHG6, NRG1, PLAT, CTBP2, H2AC25, C4BPA, FLT4, PPOX, KCNN1, KCNN4, DAB2IP, OTX1, DPYSL2, PCOLCE, PAX9, PRCC, EDN3, HOXC4, CUEDC1, CLEC2A, GATA5, BEST2, TSGA10IP, PRMT7, MARVELD3, CPAMD8, CLEC16A, SLC6A3, APOC4, CCL5, KRT18, PTPRF, ZNF780A, ABR, ZNF212, TTC23, VWA7, CRHR1, RPL4, NRG3, GBP4, TEX101, ADGRG1, UBTD1, JUP, SIPA1, PDRG1, TRIP13, CD81, NRIP2, ITGB7, MATK, HPS4, MUC4, SARM1, PRKACA, GPR45, CHST15, EPS8L1, SOX11, ZFP64, TLCD1, EVX1, TUFT1, FUCA2, PHC3, OR2T11, TMEM229A, LYPD2, TACR3, IL37, NCK2, RNASEH2C, NHP2, AKAP5, CHST8, MYT1L, TERT, SLCO4A1, PAK6, PROKR1, TANC2, IQCF5, DOCK6, SFT2D1, CLPS, ALDH8A1, IL36G, UBE3A, SFT2D2, CLU, INPP1, HACD3, SLC25A47, LARP6, MOSMO, PRXL2A, KCNH3, HPX, ESRP2, E2F4, TRIM55, HTR5A, TIMP2, ASCL2, C11orf16, NPC1L1, PRKCA, ELMO3, ITGA7, ACVRL1, CLOCK, TSSK1B, BAHCC1, CUTC, CDX1, SGK2, ARHGAP20, VEGFC, UTF1, GEMIN6, CXCL6, TJP1, KRT75, FGFR2, PPT2, ACTR3B, EMILIN3, SMAD6, LMO2, HLA-E, HOXD1, IFFO1, MSX2, DAXX, PRIMA1, CDYL, MYBPH, DNHD1, NSD2, TOLLIP, RASSF2, PSMB3, COX19, GPR61, ZNF697, SLC8A3, C12orf42, KRT8, BCL2L2, CDC42SE2, SPIRE2, MAP2K2, GPR37L1, RBP3, ITM2B, TBX20, IGF2R, SORBS2, TRIM31, CSNK2A2, BCR, MAEL, PI16, PPM1L, TMEM89, ZBTB7A, DZIP1L, RUFY4, TIAM1, LCE6A, HOXC10, LRRC17, RTBDN, TRIM9, LAMTOR4, PTPRZ1, PANX2, CUX2, KRT27, ANKRD11, TAPBP, PCDHGB5, MEGF10, ST6GAL2, CSRP3, ZBTB11, PLA2G2F, TPM3, GATA2, HIGD1C, ATP2B2, VTCN1, CEP83, KDM2B, CCDC154, ZC3HAV1, RASL11A, KCNQ1, TMEM132D, CALHM3, VPS52, BHMT, EPS8L3, PRKACB, NPC2, RLBP1, PRDM13, IL16, PXDC1, IGF2BP1, GPRC5C, LCE5A, CNPY1, PACS2, UFSP1, SPEM1, ZBTB7C, TRIM40, TRPM2, POP1, ACVR1, ATP4B, RASL10B, RNF186, ETV5, PAQR6, LRP6, SERTM1, RAB37, TRPC7, LRRC27, KIRREL2, TM4SF19, C5orf52, NR1D1, NDUFA6, TRAPPC1, HSF5, XIRP1, GATAD2B, PTPRC, ARL5B, MKX, RADIL, FOXP2, TAS1R3, PODN, PLEC, BCL7A, TMEM86B, ING4, S100A13, CLCN7, B3GALNT1, GRIN2A, GPR162, COL16A1, BCL2L1, KCNJ15, FAT3, BCL2, RGS19, SP9, BICDL2, MACROH2A1, PWWP2B, ANKRD40CL, TBX15, GRIP1, MRPL3, CYP27A1, SEC22A, CGA, SPR, RAI1, SLC33A1, TAF5, H2AC21, PCDHGA2, NR0B2, EFCAB10, AKT1, FOLR1, SEC14L5, TMEM175, C2orf15, PCBD1, MCF2L2, MB, SLC5A5, OR51G1, DAO, PI3, C1orf226, RTN2, SOX14, MMP14, IRF2BPL, RABGGTB, DNMT3A, CSTPP1, IGF1R, SMARCD3, MEST, FGR, ZHX1, SLC12A4, TICRR, USP48, DAND5, INTS8, RBM14, BPIFB3, SGCE, MRPL10, HSPB7, HTR3A, HES2, PRR3, ATL3, NOD2, PPARGC1A, PIK3CD, DNAJB8, RHBDL1, ANKRD34A, PHF13, TNN, NAV1, WT1, DSTN, CAPN11, CACNG5, SUOX, CCND1, AP2M1, LY6G6C, TP53AIP1, TARBP2, UGT3A1, LRRC37A3, DLC1, G0S2, ATG5, GSTM2, HLA-DPB1, CNTN5, UNC119B, SLC6A5, WDR88, NFASC, CFAP92, FOXC1, FSCN2, ZDHHC4, MAP3K6, LSM7, PIK3R2, SLC9A3, NRTN, ALDH3B2, EFCAB12, ATP5F1A, NFRKB, RUBCN, GREB1, GJB4, CARD11, CALML5, SLC1A7, MAPK6, RNF213, TMEM179B, GABRG3, HOXD10, TMEM121, CDHR1, TENT2, TALDO1, MACROD1, TNF, TNK1, IGSF22, OR5V1, MAEA, HS6ST3, YWHAG, DDIT4L, XKR6, ME1, SIGLEC1, HRC, CAMSAP3, CLDN18, MAP3K7CL, IFT88, TEAD3, SH2D2A, SRRT, SORCS2, PRMT8, RAB38, STMN4, RIMKLA, CWH43, CDK5RAP3, ST6GALNAC3, PTPN18, SRMS, GLIS2, IQCE, NHLH1, GFAP, FXYD3, HRH1, ZNF358, FKBP10, RAB36, DUSP6, GAREM1, TRPM4, SHMT2, ATRIP, ZC3H12D, FBXL7, APOA5, GRIK5, DSC3, ETS1, CAVIN2, LRRC10, C22orf15, WRAP73, UBD, FOSB, TEF, PSD3, SCNN1D, CLDN19, RBM8A, FZD4, ARSK, ADNP2, COL20A1, SLC67A1, ANKRD53, UMODL1, MAD1L1, PHF19, WDR97, TCF3, KCNQ4, A2ML1, PDE6C, ZFYVE28, CCDC33, AMPD2, TAFA5, RAI14, SLC44A4, MIB2, PHB2, TRIM71, PCDHA6, ACSL6, DVL3, SLC23A1, EHMT2, CCM2L, PFN3, TTR, TBC1D10A, BRD4, APC2, ZNF530, STIP1, ANGPT2, SLC39A7, NELFA, RNPS1, FAM110D, PPARGC1B, ADPRS, DCST1, OCSTAMP, REM1, CD302, PPIB, KLF15, B4GALT2, SYT10, NRSN2, PRR5-ARHGAP8, PAQR5, FLOT1, ERP29, ANK1, CTRB2, ARHGEF25, ERICH3, S100A3, ARHGEF2, GPR17, FTH1, NUMA1, MAPK4, SLC39A13, LOX, OC90, SPTBN1, INPP5B, DEUP1, HLX, PLEKHG7, TCERG1L, CD59, SNX15, OPN5, CBFA2T3, RBFOX1, PC, NRBF2, GULP1, ERBB2, KRT3, SLC15A3, LDAF1, CFB, RAB6B, STOX2, PIEZO1, TMEM26, ADD1, GPANK1, RAET1G, JMJD8, LRFN3, ZNF213, SNAP25, VAX2, SLC24A4, NOL3, SLC25A37, EIPR1, MRPS15, AGPAT1, RPLP2, TRPV6, RUSC1, MS4A10, SLC6A17, CXCR5, CTTN, GSX1, SNRPN, CALML3, DLX5, GLIPR1L1, BRICD5, B4GALNT2, LIPC, BLVRA, TLE3, ACOT11, SPMAP2, GLRB, SLC34A1, RAB40B, CDH4, ARHGEF15, PFDN6, FOXF2, HOXA7, RP1L1, SFMBT2, RNF185, CHLSN, KIF26A, CD109, RING1, HHEX, TIRAP, ADSS1, NEUROG3, TNS3, CCL8, BOLL, ROR2, EPAS1, RYR1, ESRRB, PCDH20, CIDEA, LRRC3B, HAUS5, SLC9B1, RTKN, HEATR1, ZNF385A, PCNA, PITPNM2, HDAC7, GASK1A, SHISA2, CDH16, HSBP1L1, LRP5, CELF2, PDE4C, EMP3, ASS1, LIN28A, CYFIP2, GNRH2, TMEM240, BTBD17, BOLA1, CACNA1I, INO80, CD3G, TMEM248, VASN, SPACA6, DDR1, ZFHX3, DEFB124, SPNS2, ZNF606, OPCML, IRX6, DLGAP3, DTX4, CPA2, HIC1, PRR15, SCP2D1, ATF6B, TM4SF5, RSPO4, PRR7, ARLN, WDFY3, ABTB3, SLC39A4, PHACTR2, FOXK1, KCND3, MTUS2, SMC4, ABCB6, CCN6, PARD6A, LTBP4, FANCL, SLC12A7, PRKRA, TRIM39, ITGA3, SHISA3, SPINT2, PLCB1, CYP26A1, KLHL30, RFPL2, SPCS2, FCGRT, SLC2A7, MRPS18B, CDKL3, HLA-DMB, RARA, DOC2A, ZBED4, LHX1, UCN3, ZNF789, IL25, SLC5A7, SPC25, SBNO2, LY6K, PIP5K1C, GALNT14, GABRA5, SERINC4, GET3, KLC2, AGO2, CDKL1, HS3ST2, RNPEPL1, RB1CC1, A4GALT, SRSF1, PPP1R18, TNXB, MAS1L, SIX5, CTSO, EHD4, TLX3, TTC7B, CRTAC1, TESC, CLPSL1, CYP8B1, FURIN, DOK2, SH3GL3, ANKRD6, FGF21, NRM, TRAK1, ADAMTS17, SLC45A3, SPDEF, HVCN1, ALPI, RALGAPA2, LY6D, MICALL2, PLAUR, CCDC88A, GRN, ARHGEF10L, ARHGEF17, GAL3ST1, RSPH9, CCDC88B, ZDHHC16, TMEM245, KRIT1, FRAS1, FGF1, MRC2, FAM180A, PTGFRN, COLEC11, CACNB2, YES1, FAM107A, CLDN7, DLX4, SULT4A1, PRRG2, NPBWR2, OR10C1, SACS, CHRD, FRS3, FOXN4, FCF1, KCTD11, PPP1CA, MADCAM1, NEU4, SOST, EEF2, SLC29A2, MINDY3, WFIKKN2, SPATA13, LRMDA, YBX3, PTP4A3, RELA, LTBP3, LIAT1, SIX3, AP2A2, PDF, ISM2, ACSS1, OR12D3, NCOA6, ZBTB16, SLC9A8, TGM6, NCMAP, ALCAM, H2AC13, PITX2, CNTNAP5, ADCY9, DNAJC17, PMEPA1, SSH3, HSD17B11, PKMYT1, CCL17, TMEM145, LARP1, USP12, USP18, SLC4A5, ANKRD30B, BABAM2, NKX6-3, TMPRSS4, ATP11A, SPARC, EXOC3L4, TNFRSF9, KCNA4, BRSK2, CCDC144A, COL23A1, FIGLA, ERGIC1, C11orf86, HFE, SRPRB, GGT1, GOLT1A, FANCD2OS, CIMAP1D, SYNE2, GCK, TMCC2, GLB1L2, NTRK1, NEURL1B, PSTPIP2, LRRC4, UTS2R, LYN, RIMBP2, ACOX3, DMRTB1, SH3BP2, ABCG5, HOXB9, CACNG8, DXO, TSPAN13, PPP1R1B, AKR1A1, VSTM2A, FOXO1, IFITM1, ADM5, LELP1, PYCR2, BEGAIN, SSBP3, NKD2, EXOSC8, TOPBP1, NR2E1, LTB4R2, SELENBP1, LRRC43, CSMD1, CNDP1, C11orf21, ANO7, TMC2, CCDC136, ADAMTS2, GPR149, C1QB, PRSS41, FOXI2, KRT222, ATXN1, CYP1B1, PLXNB1, OPRL1, HOXA5, DCD, OR2A5, ARHGEF12, KCND2, PPM1G, CDKN1C, TRPM5, FXYD6, NRN1, CROCC, H2AC6, VRK3, CBLN2, EFCC1, ADGRB2, NPLOC4, SLPI, MAPKAPK2, CRACR2A, POMC, ANKRD45, ATP12A, CRABP1, AADAT, TENM2, GLP1R, DHRS13, PRDM1, MEOX2, PRR5L, CDC42EP3, HS1BP3, ITGAL, ZNF829, AKR1D1, DGKZ, SLC47A2, HLA-F, CDHR5, DRD4, SRRM3, DPH7, IGF2BP3, BFSP2, LRP1, SLC26A11, EZH2, GPIHBP1, SLC25A18, SKA2, CLEC4A, RPTOR, MOBP, FAM110A, SRPK1, EID3, TMEM243, NUAK1, NPHP4, CBY1, CHST2, FOXI1, KLHDC4, CACHD1, TFEB, DPP9, PCDHAC2, CDC42EP1, MBOAT7, TBC1D9, RPL3, CCHCR1, TRIM46, DAG1, PEX10, HOXA3, LRRC32, GRB10, ASAP2, GPT, AJAP1, PKD1L2, SRCIN1, LRIG3, KDM1A, BMP8B, CAPN1, KIFC3, KCNK3, EPHB6, ABLIM3, CEP170B, PHACTR3, FBLN2, MYO7B, NUB1, NME2, TNK2, HPD, KCTD2, HSPB6, KRTDAP, DNAJC6, FHOD1, FBRSL1, PTPRO, PRKCG, GPATCH11, ITGA1, RNF144A, CCPG1, ADGRA3, PLCB2, LAIR2, FCRL6, NUP160, INPP5A, MUCL1, FOXI3, EDNRB, SUN1, LSMEM2, NAIF1, PRSS22, IMPACT, ZNF528, CLDN9, MCCC1, ITPR2, CALR, APOC2, CALD1, ASTN1, PRSS8, ALOX5, ACBD4, C5AR1, GPNMB, NRXN2, ALDH1L2, SPO11, DPAGT1, DLX1, MAZ, ARHGEF4, DLG2, COXFA4L2, EEF1B2, MED28, CCDC106, RSPH6A, OR8D4, NUP62, GAK, TSPAN16, KRT78, BAG6, PGBD5, FAM20C, ZNF345, EPB41L1, FGF19, MYL11, ADGRV1, METTL1, HEATR9, ME3, TTC14, MYRF, FRMD1, LHX5, EPHX3, RAB42, ACSS2, TREH, SDF4, HOXC13, TRIM11, PRDM11, DNAH6, HPSE2, SOX8, LHPP, FOXK2, KIFC1, NFAM1, SEC13, DDC, PLEKHB1, PATL1, PLEKHG5, MRPL48, OPRD1, CD3D, TBC1D16, ZBTB38, FGF14, ADAMTS14, MMD, CASKIN2, UNC5A, MMP17, ZIC1, JPH3, ZIC2, TXLNB, AHRR, NTNG1, ARSI, OXT, GOT1L1, TBXA2R, TSTD1, SLC9D1, ATAT1, PLB1, BBC3, SH3GL2, SFT2D3, SLC1A4, PF4, USP1, DTNA, CREBL2, SLC26A9, NDUFS2, SSU72, FES, CEACAM4, PCSK6, SLC16A11, FAABTP, SRP9, ITFG2, NDNF, HES5, VANGL2, LY6G5C, PRR5, MTCL2, NPHS2, PHF12, OBSL1, DOCK7, GUCA2B, RBFOX3, GNG7, ZNF264, ABLIM2, ADGRD1, FOXP1, SIM2, CTBP1, MSLN, ESRRG, NFKBIA, MGAT4B, SERPINA4, MYL9, KLRG2, RUFY1, SCRIB, TNNT3, TSPAN2, CNGB1, C1R, FHIT, ADGRF3, CENPB, ANKRD9, FBXO21, MYO7A, PGS1, PGR, KIRREL3, CCDC8, YBX2, DLK2, CLASRP, MMP7, ELAVL3, ZNF490, GLB1L, PDE12, N4BP2L2, PIP5K1A, DCANP1, TACC1, NAALADL1, ADAMTS5, KIF5C, GPR152, SLC35F3, ITGB4, NDRG4, HHATL, RUNX3, OGFOD3, FBXO16, GPRC5B, TRABD2A, ZNF569, MNMIP1, MYBPHL, FOSL2, LARP7, RBM44, BCAN, H4C1, FSTL5, WNT3, IQCK, NAB2, SEMA6C, MRGPRF, ISG20L2, SMPDL3B, NEDD4L, TNNT2, EXD3, FAM222A, MRGPRD, CMTM5, TBX4, CACNA1G, TRAPPC11, RPS6KA2, DLX2, ABHD14B, ACVR1C, CA5A, SLC38A4, ITIH3, CD68, SPIB, PALM, KCNA3, LEPR, GSC, CXCL2, MEGF6, SLC6A18, ABCG8, LPCAT1, TEKTL1, ARSG, VPS72, IGDCC3, BRD2, FBXW8, TECPR2, MTERF1, KATNB1, NGEF, PLPP2, ANXA7, MARVELD2, INO80B, TNFRSF10C, HAND1, PRC1, LETM1, TBL3, PMP22, HDLBP, CATSPER4, SC5D, ACAA1, ZNF226, ATP6V1G2, AURKA, PIEZO2, BTNL2, GDF15, ZNF821, MMEL1, MPZ, CEP104, EPS8, IDO2, ANGPTL4

Column: NIHMS1753345-supplement-MMC5.xlsx-Table_S22-Unnamed_7
Caption: multiple DMRs for PM2.5 mass and its PEs across 28 days of exposure (see **Table S17**)
Genes (759): NTF3, NAALADL1, KLC2, NFIC, TERF2IP, SMYD4, TNNI2, ACIN1, OSBPL5, MYO18A, PABPN1, TDG, SAMD9, IKBKB, YIF1A, CHRM3, BPIFB1, GTPBP3, CRYAA, IRX2, STEAP2, IFT140, RASEF, ABRA, MYOG, STRA6, CHRM1, HSDL1, DDX51, ROGDI, CHD5, PRKAR1B, SEMA3B, ART4, CCDC184, STRA8, CACNA1H, HOXA3, VEPH1, DENND1C, TUBA3C, CHODL, EFCAB8, RNPEP, C1orf226, PRDM16, HLA-DOA, AGT, TRPM5, NUAK2, CFAP161, CLSTN1, KCNA10, ENPP6, CLDN14, WDR97, ONECUT2, GPR45, RGS12, RCC2, H1-7, FGF21, PRKCA, APOD, SREK1, SYNGR3, MNAT1, TTC22, FKBP2, EPS15, TEKT5, GALNS, CST9L, CFAP70, GALNT9, SGSM2, TCF7L2, PRDX6, LHFPL4, S100A16, SP6, SEC22B, FUT8, FSD1L, DMPK, AKT1S1, TMEM52, GPR6, FRAS1, CAND2, PRR5, SPRR4, LCOR, ITIH3, MORN1, THBS1, IL36RN, RASA3, ANGPTL6, NINL, MSX2, DEK, CEMIP, EXPH5, GRAMD1B, CDX1, TMEM117, PPP1R11, LCE6A, ERGIC1, DRAXIN, BCL6, SAMD14, NOTCH4, CCL2, TK1, NCOR2, POMGNT2, TAP2, C3orf49, TAF10, PCDHB16, OPCML, BNIP5, FOXK2, TRIM40, SLC15A1, CDK15, NFASC, VWC2, TNNI3, MYL1, STAG3, SHISA2, TUB, SUPT4H1, BIK, ENGASE, CLSTN3, ZIC4, ZNF367, MAD1L1, LRP1, DIRAS3, ADAMTSL3, PRDM4, HLA-DOB, TRIM54, PCGF3, FSTL1, TBC1D16, SEMA4G, KDM3A, NDUFB1, RAP1GAP, CACNA1C, CNTN2, NXPH2, EGLN3, FRMD4B, NLRP7, CBFB, STEAP3, SDC1, GRM1, MTNR1B, E2F8, TRAPPC12, SLC4A11, MATK, PRKD2, ZC3H12C, LPCAT1, GABRG1, MAN1C1, TOM1, PLIN3, ACE, SLC38A1, TGFB3, DCD, MOBP, CTNNA1, IFT38, DACT2, SLC35F6, GBX2, SSU72, FBXL19, MICALL2, RIIAD1, PCDHAC2, PRRC2A, CRABP2, DAB2IP, TOR4A, FBL, VWA3B, EHMT2, SLC30A10, CRTC1, GPIHBP1, PTP4A2, WBP1L, ESR1, ASB2, NOBOX, SPEM1, FLOT1, TBX5, ADAMTS9, FASTKD4, KIT, PRSS8, TTR, SDK1, EFNA2, WDR27, BORCS7, KIRREL2, MROH6, PDE7B, SLC12A9, MEST, DLG4, C19orf12, TSKU, MPI, TRMO, STC2, PDE4B, EEF2, LY6D, KCNN4, BCL2L14, EML1, ACOX1, ADIRF, HSPA1L, NUCLEOLIN, H4C13, NXN, TRIM8, TM9SF1, ZBTB22, SH3GLB1, CASZ1, ARTN, MTERF4, PTDSS1, IRX5, NOLC1, SMAD3, ABCC11, ROBO2, WDR46, ARHGEF17, MICOS10, GLT1D1, CALML3, RPL23A, CBX2, HID1, UCN3, AGAP1, BMERB1, S100P, ACSF3, DIP2C, DDX20, TMEM125, DNTT, COL16A1, STOML2, ARHGEF10, LBR, STAC3, GMPR2, SETD9, ESRRG, SLC4A2, MRTFA, VSTM4, OBSL1, GRIK2, DNAJC6, PLCZ1, ADAM8, PCDHGA2, SLIT3, UBE2J2, FAM20C, CCDC40, CHTF8, PRR19, SLC5A5, ARHGAP22, P2RX1, FAAP20, INHBE, PRKCZ, CLTC, PPM1M, PLCB4, CCNI2, CNOT6L, WFIKKN2, MTA1, SSBP3, RSPH4A, FUT9, ELL2, TSPAN13, EMILIN1, ZFYVE28, SELENBP1, MEDAG, BAIAP2L2, LRRN4CL, ARHGEF10L, MAP3K6, CHST8, BTNL2, FGF19, INPP5A, LCT, CAPN2, ACADS, ATF6B, CIAO3, RGMA, HDAC4, GJA8, FLRT1, CTU1, ITGA1, HMGN2, TRIM15, GPR132, LRRC27, LRRC8E, ZNF689, ACOXL, KRT3, ST14, PCDHGA4, MYADML2, RPS29, S100A5, PIGV, ARL6IP4, PNPLA6, TUBGCP3, SYNDIG1, HS3ST6, KDM2B, EXD3, SH3PXD2B, LRRC43, MPEG1, CRAMP1, PSMD6, CARD11, ZNF48, RSPRY1, RALYL, EMX2, CD81, COL11A2, PATE4, BTBD18, PPM1A, PGGT1B, LYLDT1, TRIT1, ABCG5, MYO1F, SLFN12L, DDAH1, ERBB2, MYT1L, SGCE, SHISAL1, CHST15, FAAP24, SENP2, GJA5, C5orf58, WNT1, PPFIA4, KCNA2, TMPRSS9, JHY, KRT4, GNAS, RPH3AL, GET3, SYDE1, RGS17, HCRT, MAML3, TNRC18, GPATCH11, ZBTB46, GFRA1, UBASH3A, TBCD, SETDB2, IL13, ZCCHC14, FAM194C, CACNB2, AGPAT1, GGA1, SPIB, HIC1, SUCLG2, KCNK4, DNAJB6, AHCY, OR51G1, NELL1, PRKAG2, ABHD14B, EVPL, RUNX3, AMZ1, C4orf17, KHDC1L, PADI3, GRB7, RFPL2, GPC1, MPO, HNRNPM, YOD1, SLC10A6, TRRAP, GNA12, PLD4, KCNJ4, SOX9, RB1, DCUN1D2, CCDC127, ESPNL, ZNF266, TSTD1, TRIM10, NFATC2, SIRT6, CD5, GDF6, RAB5A, MGMT, NKD1, BEST4, ZBTB12, DLGAP2, SLC19A3, MITF, PI16, BRF1, EFCAB7, FAXDC2, TSR3, MCF2L, ADAMTS5, WBP2NL, ATG9B, TBPL2, PCDH17, COL6A2, LONRF1, DPYSL4, IRF2BPL, UTF1, AHDC1, PER2, AIRE, PRSS35, CYP1A2, TIMP4, PPT2, ALPI, DOCK1, LSM2, CYP2E1, FGFBP1, SYN3, ADARB2, TRPV6, PAQR8, KCNMB3, SLC9D1, CAMSAP3, GRIK3, PPDPFL, SHH, NFAT5, TASP1, TMEM108, RPS21, KIF13B, DUSP1, PCDH15, ZFHX4, SOX11, CHRNB2, LXN, SFSWAP, MAS1L, TAGLN, MOGAT1, DNM2, WWC2, SELENOH, TRABD2A, L3MBTL1, ITGB5, ATP10A, ZFHX3, PMFBP1, CENPN, SUN3, BACH2, STMN3, FLI1, CA10, PHACTR3, ATP13A4, PDE6C, GOLPH3L, ZNF528, MSANTD1, RAN, LMF1, GABRD, CUL4A, ADGRB2, CNTN1, MYL7, MIPEP, FKBPL, CHORDC1, CUX1, LTA, KLK9, FZD8, ZNF710, KCNA4, SIRT7, RPS6KA2, RPS15, PACRG, P3H2, IFI27, KIAA1614, AOPEP, KIFC1, DYNC1H1, PPIE, CDKN2D, CPSF1, HSD17B8, NRXN1, HOXB3, RNH1, GABBR1, ZNF804B, IQCE, MTMR11, PRDM11, RPTOR, RGL2, GRM5, KCNG1, PGLYRP2, GTF3C1, ZNF662, GRB10, PGBDF, STOX2, PXDC1, MYH7, DRC5, IL21, SMYD1, MEX3A, TRIM31, KCNH5, SLC45A2, SYNGAP1, TMCC1, B4GALT7, DNAJC17, SLC29A2, PSCA, GAB4, STK32C, MYRF, PGR, NPHP4, BAIAP2, EBF3, GRIA1, COX14, ALKAL1, CYP2W1, RTCB, CHD6, CNTNAP5, APOA1, CHST11, LHX5, SALL3, SHF, ETS2, CHPF2, PSMB8, KCNJ6, TCF3, SLC6A5, OR6B3, CTNNA2, OR10J5, AKR1C4, SLC67A1, GRM4, CRH, DUSP6, RHOBTB2, HMGCL, MGAT5B, EPB41, TLX2, PTPN6, WWTR1, DUSP22, TRPV1, PHACTR1, CMC1, TREH, SLC12A7, UNC93A, TCERG1L, DCPS, ADAM9, DES, ASCL4, CCDC177, CD1D, SLC39A4, RTN4RL1, KCNQ1, ZNF460, ENTREP2, AGFG1, RAB26, SPG7, B3GALT4, SPR, GALNTL6, TRAPPC9, LHX8, MYO1C, CAVIN2, NCDN, CLEC14A, SNAPC3, ELAVL4, B3GNT8, WDR90, KMT5C, LYPLAL1, IL22, LRPAP1, CDK6, NKX6-2, DCAF15, DSCAML1, FASN, SHCBP1, PTPRN2, ZFP28, IGSF9B, AIF1, TP63, FAM222A, IGSF9, FES, ANXA2R, CEP15, HECW1, FSCN1, FOXC2, KCNK1, FASTKD5, HTR2A, NYNRIN, CEP192, RAI1, KIAA0513, VARS1, CCNDBP1, COLEC11, BAHCC1, FBXO47, TRPM1, SPATA25, LDLRAD4, RYR3, TNXB, EPHA3, ATXN1, BRSK2, SEMA6C, ZBTB18, PDIA6, ART3, WDR81, LAMTOR2, KEL, FAM50B, PSMG3, MEIS1, GPSM1, SMAD6, CH25H, KCNAB2, ARID5B, USP46, TRPC3, RPL5, CKAP4, NAV2, KCNB2, CAT, ZDHHC5, SNPH, LRRC3B, MIOX, SLC49A3, TMEM248, THSD7B, CENPL, AHRR, COA5, CCM2, ABCA3, NKX2-6, EEF1G, RAB38, TBC1D1, MIDN, CEP170B, WRAP53, CCSER1, SLC1A4

Column: NIHMS1753345-supplement-MMC5.xlsx-Table_S23-Unnamed_7
Caption: multiple DMRs for PM2.5 mass and its PEs across 28 days of exposure (see **Table S17**)
Genes (547): SLC7A14, TRPV6, LARP4, CCDC57, CBFB, TSTD1, PLEKHF2, ATP6V0B, FLOT1, TMEM52, ZNF416, ARIH1, ZNF687, UNC5D, HOXA3, PSMD6, TGOLN2, CCDC34, ALDH3B1, FOXK1, SLFN12L, CCND3, DNPH1, RBFOX1, LRRC43, RSPH4A, SLC17A7, ABCA4, VEPH1, TREML2, ZBTB16, EYA4, NOD2, QTGAL, FAM227B, GALNT9, VSTM4, INPP5A, PEX26, ZNF804B, CYP2E1, SLAMF8, RNPEP, TOR1AIP1, RPL23, WASF3, RUFY1, PCDHGA2, TP63, CCDC127, WDR97, SETD9, NOTCH4, FAAP20, ZNF471, RPTOR, FBXO47, PPARGC1A, DYNLT2, TRIM46, HDGFL1, BICRAL, TRAPPC9, TBC1D1, SHCBP1, SFTPA1, FAM117A, XKR4, HOXB3, KCNS1, BDH1, ANO10, TTC22, NRG3, AKAP8, ALKBH6, ELAVL4, EGR3, LRRC14B, MTNR1B, MAST2, PGR, SOCS5, PHACTR1, STEAP2, JAK3, MOGAT1, CIDEC, KRT3, ADAMTS5, RGL2, PTPRN2, PPP1R27, IRAG1, TSPAN5, CCL13, WFIKKN2, CENPV, STRA6, MEST, RUSC1, WNT2, COL5A1, FAM187B, MRPL52, LRRK1, CMC1, TJP1, GJA8, IL1RN, SYT7, GAK, LRATD1, SELENOH, ARHGAP22, PKNOX1, FHAD1, ETV3L, OPCML, ELL2, NUP42, RNH1, CPSF2, WBP1L, C1orf87, CIB1, KCNQ1, TRIT1, VSTM2A, NAT1, EVA1A, SLC9D1, FAM20C, FTO, EN2, PRMT8, CHORDC1, ETFBKMT, C1QTNF12, RUNX1, GAS1, CTBP1, EPHA3, CCDC9, RPS6KA2, ATP10D, TTC8, RBM46, INHBB, RASA3, SCP2D1, FLI1, MLXIPL, TRIM27, CHRM1, ARHGAP17, CNGA3, EHBP1L1, RAD18, THAP3, WIPI2, UPK3A, TUBB, RFC3, ENTREP2, ZNF3, CCNL2, TK1, MNAT1, PRRC2A, HTRA1, CENPL, XRCC3, NCOR2, CTDP1, ZNF282, JAKMIP3, QRFPR, TCF7L2, SAMD9, TMOD2, SGCE, UCN3, TLCD3B, ZNF528, NAV1, HMGCL, ZIC4, PCDH17, AGBL4, PI16, P2RX1, ADGRA2, SLC12A9, FUT4, ZDHHC14, PIEZO2, AXDND1, TAF10, TAPBP, XXYLT1, IL10RB, MPEG1, MRGPRX4, ERGIC1, CCM2, RFPL2, NMRAL1, CTU1, SOX14, NF1, FCMR, DSC3, TIGIT, C14orf132, PLAGL1, HDDC2, GALNS, CNTNAP2, EIF5A2, RBM6, TAP2, PXDC1, MAD1L1, CTNNA2, ADGRA1, EBF3, CACNB2, KDM3A, POMGNT2, KHDC1L, NECAP2, KCNH4, EMILIN1, SELENOV, UNC13B, PHACTR3, RP1, COL1A2, MIPEP, MAGI1, ADPGK, PTK2B, SYT8, PRRC1, FOXI2, NWD1, P3H2, MCF2L, LDLRAD4, CCDC40, PNPLA6, FBXO21, PAQR4, KMT5C, SEMA4B, SLC30A10, PRTN3, MAP3K6, ESR1, PDCL2, HHIP, CATSPERB, HES1, LPAR6, PACRG, CCL20, TDRD12, TEFM, SNCAIP, TP53, PCDHB16, CH25H, SYCP1, HUS1, ECE1, DIP2C, PGLYRP2, BRD2, KCNA4, AMZ1, DOCK1, DVL3, ZEB2, ENGASE, PLEKHG7, H4C8, RTKN, SYMPK, COASY, AGER, TTN, EFCAB8, TENM2, TNPO2, ZNF562, ARL6IP6, GPX6, NXPH2, PRDM8, KCNIP4, MANF, CDK5, AKT2, SALL3, HTR2A, GPBP1, MUC13, THSD7B, SYT1, EEF1G, KATNBL1, BET1L, ABLIM2, ZCCHC14, RPL13, BAZ2B, EPB41, CEP170B, MUC6, DAZAP1, COPS3, SYBU, ADIRF, HIC1, AKT1S1, ARL13B, PRR19, MSX2, RNASE8, SCHIP1, ELP3, CDH8, JHY, PDLIM4, ENPEP, PEG3, MMP7, TLX2, EFNA2, MPO, HM13, NEBL, ADCY2, PANK3, MYO1F, TUBGCP6, APOC4, ZNF689, PRDM16, SLC25A2, CAT, AZU1, IL5RA, HOXA2, LCE6A, RALYL, GPR25, CST9L, GAREM2, C1orf226, GNAS, SESN2, ALPI, PPT2, TCERG1L, DENND1B, AGO2, IRF3, C1QL2, ADAM12, L3MBTL1, BIK, HERC2, GALNTL6, CBX2, CLEC14A, MTO1, CCNO, DDX49, SCAND3, LRIG3, DAPK1, ANKRD55, ABCA3, PCDHA7, ATP13A4, HHLA2, MATN1, SCNN1A, FAM194C, RAB38, AFG2B, RCSD1, CNTN1, INHBE, ZFYVE28, GPATCH8, NFATC2, DRD4, GPR6, MNX1, APOB, STAM2, GRM1, AGAP1, TRIM31, SLC18A3, SEZ6, ID3, TIGAR, CDK15, MMP17, RIN1, BCL2L14, PI3, NANOS2, TANGO2, UBE2J2, BEST4, CCDC13, RUNX3, CD8A, FGFR2, SYNDIG1, S100P, RASEF, KIRREL2, PSCA, PAX1, KDM2B, LOXL1, ST6GALNAC1, FBXW5, WFDC6, SLC5A5, CIAO3, MYO5C, MORN1, NUCKS1, ATP10A, HECW1, PRDM9, DPP4, ROBO1, PRF1, ZBTB12, MTNR1A, TMEM119, RTN4R, ZBTB46, DIP2A, IL22, GPATCH11, WBP2NL, SIDT1, PUSL1, MUC4, STOX2, MYORG, NKX2-3, SNRPN, PHF1, KCNT1, NTPCR, GALNT13, TXNL4B, CHRNE, SAMD14, SHISA6, UBE4A, QTRT1, SLC38A1, STAB1, TREML4, RIN2, CMTM1, ZBTB18, ANTXR2, VWC2, FAM222A, SLC39A7, PTCHD4, RTP5, ARRDC2, GDF6, MYO1C, SLC4A11, CATSPERZ, GLT1D1, HPS1, SYNJ2, DLGAP2, ITGA6, SOX11, COL11A2, ALKAL1, RPL23A, PDE7A, F2RL1, RIOK3, CDH13, TGFB1, PPP1R18, PRELP, TRIO, PDZRN3, ACO2, BRF1, EXOC3L2, RTF1, GRB10, MYF6, NFIC, ZNF302, LGALS3BP, PRKCZ, SLC9A2, NPY1R, DBNL, PRKAR1B, PCGF3, UTF1, CCL2, PLSCR4, ZNF480, GAPDH, P2RX3, ADARB2, DALRD3, GGA1, SUSD4, TAAR2, GMPPA, MMP26, DHX30, ZNF614, KCNMB3, FLG2, DIRAS3, MAN1C1, PTPN21, GRIA1, PDE6C, FAM50B, NDUFA10, MGMT
